Gene lists read by software from the paper's tables and supplementary files (Rummagene). Names were converted to human gene symbols, whatever the organism studied; row order is not kept.

Genes (12): FABP4 SELPLG IL6R S100A12 IL27 RETN MPO FAS MMP10 TNFSF14 SPON1 TEK
Column: main.nxml-Table_11-Proteins

Genes (9): CXCL6 FABP4 MPO ADM SELPLG LEP MMP12 MMP3 CHI3L1
Column: main.nxml-Table_12-Proteins

Genes (37): AGRP MMP3 CD40 MMP7 TNFSF10 CXCL16 PAPPA CHI3L1 IL6 VEGFD XPNPEP2 IL27 TNFRSF11B CCL4 CSF1 RETN KITLG SPON1 HGF TNFRSF10B PLAUR IL16 TNFRSF1A PTX3 SELE PECAM1 MPO GAL IL6R CCL3 GDF15 TF SELPLG CX3CL1 ADM TNFSF11 IL1RN
Column: main.nxml-Table_13-Proteins

Paper: PMC12145707
